Paper: PMC12240954
Source: Rummagene, which extracts columns of genes from supplementary tables. Genes are given as human symbols even where the study used another organism, and not in the table's order.

Column: fphys-16-1568334.nxml-TABLE_1-Genetic_marker
Genes (11): ACE, ACTN3, AGT, AMPD1, BDKRB2, BDNF, HIF1A, NOS3, PPARGC1A, SOD2, VDR
